Paper: PMC10250389 (part 1 of 2)
Gene lists read by software from the paper's tables and supplementary files (Rummagene). Names were converted to human gene symbols, whatever the organism studied; row order is not kept.

Column: 41419_2023_5869_MOESM5_ESM.xlsx-proteinGroups-Gene_names
Caption: Dataset 2
Genes (496): ABAT, ABCF1, ACAD11, ACAT1, ADAR, ADH4, AFG2A, AGK, AGXT, AIFM1, ALDH18A1, ALDH1A1, ALDH2, ALDH3B1, ALDH4A1, ALDH6A1, ALDOB, ALKBH5, AP2A1, AP2A2, ARG1, ARHGAP5, ARID4A, ASPH, ATP2A2, ATP5F1A, ATP5F1B, ATP5F1C, ATP5PO, BCLAF1, BOP1, BUB3, C11orf98, C3, C5, CALD1, CALML5, CAPRIN1, CAT, CAVIN1, CCAR2, CCDC137, CDC5L, CEP250, CES1, CHERP, CHLSN, CHMP4B, CKAP4, CMAS, COL17A1, COL1A1, CPS1, CPSF1, CPSF2, CPSF3, CPSF4, CPSF6, CPSF7, CPT1A, CSTA, CSTF1, CSTF3, CTNND1, CTSD, DAP3, DBF4B, DCD, DCXR, DDOST, DDX1, DDX10, DDX17, DDX18, DDX21, DDX23, DDX24, DDX27, DDX28, DDX31, DDX3X, DDX3Y, DDX5, DDX50, DDX54, DDX60, DHX15, DHX29, DHX30, DHX38, DHX9, DKC1, DNAH8, DNAJA1, DNAJC13, DSG1, DSP, DTX3L, EBNA1BP2, EDF1, EEF1D, EEF1G, EFTUD2, EIF2AK2, EIF3A, EIF3B, EIF3D, EIF3E, EIF3F, EIF3G, EIF3H, EIF3I, EIF3L, EIF3M, EIF4A3, EIF4B, EIF4G1, EIF4G3, ELAVL1, ERH, ERMP1, ESYT2, EWSR1, EXOSC10, EXOSC3, EXOSC4, EXOSC6, FABP1, FABP5, FAM120A, FAU, FBL, FBLL1, FCGBP, FGA, FGB, FIP1L1, FLNA, FLNB, FMR1, FNDC3B, FTSJ3, FUBP3, FUS, FXR1, FXR2, G3BP2, GAPDH, GNAS, GNL3, GOLGA2, GOLGA3, GOT1, GOT2, GSDMA, GTF2I, GTF3C1, GTF3C3, GTF3C5, GTPBP4, H1-0, H1-10, H1-2, H1-5, H4C1, HACD3, HADHA, HADHB, HDLBP, HELZ2, HERC5, HKDC1, HMGCS2, HNRNPA0, HNRNPA1, HNRNPA2B1, HNRNPA3, HNRNPAB, HNRNPD, HNRNPDL, HNRNPF, HNRNPH1, HNRNPH3, HNRNPK, HNRNPL, HNRNPM, HNRNPR, HNRNPU, HNRNPUL1, HP, HP1BP3, HSD17B11, HSD17B4, HSP90B1, HSPA5, HSPA9, HSPD1, IDH2, IFI16, IGF2BP1, IGF2BP3, IK, ILF2, ILF3, IMMT, IQGAP1, ISG15, JUP, KHDRBS1, KIAA0825, KIF2A, KIFC3, KPLCE, KRI1, KRR1, KRT18, KTN1, LACTB, LARP1, LAS1L, LBR, LDHA, LGALS3BP, LLPH, LMNA, LPGAT1, LRPPRC, LRRC59, LUC7L2, LYAR, LYZ, MACROH2A1, MAGT1, MAT1A, MATR3, MDH1, MDH2, MGST1, MGST3, MKI67, MRM3, MRPS15, MRPS18B, MRPS22, MRPS27, MRPS5, MS4A10, MTDH, MTREX, MUC5AC, MVP, MXD4, MYBBP1A, MYH9, MYO1B, MYO1C, NAT10, NBAS, NCBP1, NCBP3, NCOA5, NGDN, NKRF, NONO, NOP2, NOP56, NPM1, NPM3, NSUN5, NUCLEOLIN, NUDT21, NUMA1, OAS3, OASL, PABPN1, PALM2AKAP2, PARP1, PARP9, PARS2, PC, PCBP1, PCK2, PDIA3, PDIA4, PDLIM7, PELP1, PGAM5, PHB2, PLEC, POLR1E, POLRMT, PON1, POP1, PPHLN1, PPIB, PPP1CB, PRAMEF10, PRDX1, PRDX2, PRKDC, PRPF19, PRPF6, PRPF8, PRSS3, PSIP1, PTBP1, PTDSS1, PTGR1, RACK1, RALY, RAP2C, RBBP4, RBM14, RBM28, RBM39, RBM6, RBMX2, RCC2, RFC4, RPL10, RPL10A, RPL11, RPL12, RPL13, RPL14, RPL15, RPL18, RPL18A, RPL19, RPL21, RPL22, RPL23, RPL23A, RPL24, RPL27A, RPL28, RPL29, RPL3, RPL30, RPL31, RPL32, RPL34, RPL35, RPL35A, RPL36, RPL4, RPL5, RPL6, RPL7, RPL7A, RPL8, RPL9, RPLP2, RPN1, RPN2, RPP30, RPS11, RPS13, RPS14, RPS15, RPS15A, RPS16, RPS17, RPS18, RPS19, RPS2, RPS20, RPS23, RPS24, RPS25, RPS28, RPS3, RPS3A, RPS5, RPS6, RPS8, RPS9, RPSA, RRBP1, RRP12, RSL1D1, RTCB, RTN2, RTRAF, RUVBL1, RUVBL2, S100A8, SAFB, SAMHD1, SCFD1, SDHA, SEC61A1, SERBP1, SERPINA1, SERPINB12, SERPINC1, SF3A1, SF3A2, SF3B1, SF3B2, SF3B3, SF3B4, SFPQ, SGPL1, SHROOM3, SLC25A1, SLC25A11, SLC25A22, SLC25A3, SLC25A5, SLC27A2, SLC35B2, SLC3A2, SLTM, SMARCA5, SMARCE1, SMC5, SMU1, SND1, SNRNP200, SNRNP70, SNRPD2, SOD2, SPATS2L, SPTBN1, SQOR, SRBD1, SRC, SRP14, SRP68, SRP72, SRRT, SRSF1, SRSF3, SRSF7, SRSF9, SSRP1, STAU1, STOML2, STRBP, STT3B, STX18, SUPT16H, SYNCRIP, TAF15, TASOR, TASOR2, TBL2, TERF2, TGM2, TGM3, THOC2, THRAP3, THUMPD3, TJP1, TJP2, TJP3, TMEM97, TOP1, TOP2A, TOP2B, TP53BP1, TRA2B, TRAM1, TRIM14, TRIM21, TRIM28, TSR1, TST, TTC21B, TTC28, TTLL11, TUFM, TXN, U2AF1, U2AF2, U2SURP, UBTF, USP10, VDAC1, VDAC2, VIM, WDR33, WDR5, XRN2, YLPM1, YME1L1, ZBTB35, ZC3HAV1, ZCCHC8, ZFYVE26, ZMYND8, ZNF326, ZNF592, ZNF608, ZNF618

Column: 41419_2023_5869_MOESM6_ESM.xlsx-WXC-C3_annotation-geneId
Caption: Dataset 3
Genes (1784): AACS, AAK1, AARS1, AASDH, ABCA2, ABCB10, ABCB5, ABCB9, ABCC12, ABHD12, ABHD4, ABLIM1, ABR, ABTB2, ACAD9, ACAN, ACD, ACE, ACHE, ACOX3, ACSF3, ACSL5, ACSS1, ACTL6B, ACTR3B, ACVR2A, ADAM15, ADAM2, ADAM23, ADAMTS18, ADAMTS6, ADAMTS7, ADAMTSL1, ADAMTSL3, ADAR, ADCK5, ADCY7, ADCY9, ADD2, ADD3, ADGRB1, ADHFE1, ADPGK, ADPRS, ADRB1, ADSS1, AEBP2, AFAP1L2, AFF1, AFF3, AFF4, AGAP2, AGK, AGPAT2, AGTR2, AHCTF1, AHDC1, AIFM2, AK6, AKAP6, AKAP7, ALDH18A1, ALDH2, ALOXE3, ALS2, AMBP, AMD1, AMFR, AMN, AMZ1, ANAPC10, ANGPTL8, ANK3, ANKDD1A, ANKLE2, ANKRD27, ANKRD31, ANKRD44, ANKRD55, ANKRD6, ANKS1B, ANKS6, ANO1, ANO4, ANO8, ANP32B, ANP32E, ANXA4, AOPEP, AP1G1, AP1M2, AP2B1, AP5S1, APBB3, APH1B, AQP6, ARF6, ARFGAP3, ARHGAP23, ARHGAP27, ARHGDIA, ARHGEF1, ARHGEF7, ARID1A, ARID3A, ARID5B, ARIH1, ARL16, ARL4C, ARL6IP4, ARMH3, ARPC1B, ARPC2, ARPP21, ARRDC3, ASAP2, ASB6, ASCC1, ASCL2, ASTN2, ASXL1, ATF1, ATG16L1, ATG2B, ATG4B, ATL3, ATN1, ATP13A2, ATP1A3, ATP1B1, ATP6V0C, ATP6V1D, ATP9A, ATP9B, ATRIP, ATXN2, ATXN2L, AUH, B4GALT2, B4GALT4, BAG5, BAMBI, BANF2, BAP1, BAZ2B, BBLN, BBS1, BCAP29, BCAR3, BCAS4, BCAT1, BCL10, BCL2L2, BCL6, BCL7B, BDP1, BECN1, BEND3, BET1, BFSP1, BHLHE23, BICD2, BLOC1S5, BNC1, BNIP1, BOD1, BPTF, BRCA1, BRCA2, BRINP1, BRMS1, BRPF1, BRWD1, BSPH1, BUD23, C12orf42, C12orf75, C14orf39, C19orf12, C1D, C1orf35, C2CD5, C3orf80, C5AR2, C8orf33, C9orf40, C9orf78, CAAP1, CACNA2D1, CACNG4, CACTIN, CALM1, CALM3, CALN1, CAMKMT, CAPN12, CAPN15, CAPRIN1, CAPRIN2, CAPSL, CARM1, CASP10, CATSPERD, CATSPERE, CATSPERG, CAVIN1, CBFA2T2, CBLB, CBLIF, CBLN2, CCDC106, CCDC110, CCDC117, CCDC124, CCDC171, CCDC180, CCDC195, CCDC196, CCDC200, CCDC30, CCDC34, CCDC57, CCDC61, CCDC77, CCDC85C, CCDC86, CCL8, CCNE1, CCNF, CCNK, CCNL1, CCNYL1B, CCSER1, CCT3, CCT4, CCT6B, CD163L1, CD2BP2, CD63, CD7, CDADC1, CDC123, CDC14B, CDC34, CDC42EP2, CDC42EP4, CDCA5, CDH12, CDH22, CDK1, CDK11A, CDK11B, CDK17, CDK2AP2, CDK5R1, CDK5RAP2, CDKAL1, CDKL3, CDKN1A, CDR2, CDS2, CEACAM19, CEBPA, CEBPD, CEBPG, CELF5, CENPV, CENPW, CEP128, CERS4, CFAP263, CFAP410, CFD, CFDP1, CHCHD10, CHGB, CHKA, CHLSN, CHMP1B, CHMP4B, CHRM3, CHRM4, CHRNA7, CHSY1, CIAO1, CIB2, CIC, CIMIP4, CIRBP, CISD3, CIZ1, CKAP5, CLDN7, CLEC1A, CLEC4A, CLIP2, CLK1, CLN8, CLPTM1, CLPTM1L, CLTCL1, CMC1, CMTM3, CMTR1, CNBD1, CNBD2, CNN2, CNNM1, CNNM2, CNOT3, CNTNAP2, COG5, COL27A1, COL5A1, COLGALT1, COMMD1, COPS8, COQ7, CORO2B, CORO7, COX5A, CPAMD8, CPEB1, CPEB3, CPNE2, CPNE7, CRCP, CREBBP, CREM, CRHBP, CRIM1, CRIPT, CRPPA, CRTC3, CRYBG3, CS, CSGALNACT1, CSMD1, CSMD3, CSNK1D, CSNK1G2, CSRNP2, CSTF2T, CTBP1, CTC1, CTCF, CTDP1, CTHRC1, CTNNA1, CTSL, CTSZ, CUL2, CUL3, CUX2, CWC25, CWF19L1, CYB5D2, CYB5R3, CYP24A1, CYP2A6, CYP46A1, CYS1, DAB2IP, DACT3, DAD1, DAGLB, DALRD3, DAZAP1, DBX1, DCAF12, DCAF6, DCDC2C, DCTN5, DDC, DDX19A, DDX49, DDX55, DDX56, DEAF1, DECR1, DEDD, DENND11, DENND3, DENND5B, DGAT1, DGKE, DHRS1, DHRS12, DHX32, DHX35, DHX40, DIS3L2, DLGAP2, DMTF1, DNAH10, DNAH9, DNAJA2, DNAJB12, DNAJB2, DNAJC25, DNAL1, DNM1, DNMT3A, DNTTIP1, DOP1A, DOT1L, DPEP2, DPH3, DPH7, DPP6, DPYSL2, DROSHA, DTWD2, DUS2, DUS4L, DUSP11, DYNC1LI1, DYNLL2, DYRK1B, DZANK1, EBF2, EBF3, EBF4, ECD, ECI1, ECPAS, EDF1, EDIL3, EEF1D, EEF2, EEF2K, EFNA5, EFR3A, EFTUD2, EGFL7, EGLN1, EGLN2, EGLN3, EHMT1, EIF2S2, EIF3J, EIF4A1, EIF5B, ELF2, ELK4, ELMO1, ELP1, ELP5, EMC3, EMC4, EMC7, EMILIN2, EN1, ENC1, ENDOG, ENDOV, EPB41L3, EPB41L4A, EPB41L4B, EPHA4, EPHA7, EPHX2, EPM2AIP1, EPOP, ERBB2, ERC1, ERCC4, ERCC5, ERCC6L2, ERFE, ERGIC2, ERMARD, ERRFI1, ERVV-2, ESPNL, ESYT2, ETV6, EVL, EXOC3L2, EXOC4, EXOC6, EXOSC6, EXOSC7, EXOSC9, FAAP100, FABP5, FAF1, FAH, FAHD2A, FAM107A, FAM110A, FAM111A, FAM120A, FAM135B, FAM149B1, FAM163A, FAM163B, FAM168B, FAM171A1, FAM199X, FAM219A, FAM240B, FAN1, FANCA, FANCD2, FANCM, FANK1, FAR1, FASN, FASTKD4, FAT1, FAXDC2, FBH1, FBXL19, FBXL6, FBXO22, FBXO45, FBXW11, FBXW2, FBXW4, FBXW5, FBXW8, FBXW9, FCGBP, FCSK, FDXR, FECH, FER1L6, FGD4, FGF8, FIBCD1, FIBP, FIGN, FILIP1L, FJX1, FKBP5, FKBP8, FKBP9, FLT3LG, FLT4, FMN1, FMN2, FMNL1, FMNL2, FNTB, FOXK1, FOXK2, FOXP2, FOXRED1, FPGS, FRMD5, FRS2, FRS3, FSIP2, FSTL5, FUS, FUT8, FZD1, GABARAP, GABARAPL2, GABBR2, GABRA1, GABRA5, GABRR2, GADD45A, GALC, GALK1, GALNT10, GALNT13, GAN, GAS1, GAS7, GATD1, GBGT1, GCC1, GCH1, GDF15, GET1, GET4, GFER, GHR, GINS1, GJC1, GJD2, GK5, GLB1, GLI3, GLOD4, GLTPD2, GMEB2, GMPPB, GNA12, GNA13, GNA14, GNAI1, GNAL, GNAQ, GNE, GNG13, GOLGA1, GPAM, GPATCH2, GPCPD1, GPHA2, GPR137B, GPR137C, GPR156, GPR160, GPRC5B, GPS1, GPSM3, GPX4, GRB10, GREB1, GRIN1, GRWD1, GSDME, GSK3A, GSR, GSTM4, GSTM5, GTF2H3, GTF2I, GTF3C2, GTF3C4, GTPBP10, GTPBP3, GUK1, GYS2, GZF1, H3Y2, HACD1, HAGH, HAO1, HAPLN2, HAUS2, HAUS5, HAUS7, HCN1, HDAC11, HDAC6, HECW2, HELZ2, HERC4, HERPUD2, HEXIM1, HGF, HGH1, HIRA, HIVEP2, HK2, HMG20A, HMGCLL1, HMGCR, HMX3, HNF1B, HNRNPA3, HNRNPLL, HOMER2, HOXC13, HPS4, HPS6, HR, HRAS, HSD17B6, HSF2BP, HSPA12A, HSPB9, HSPD1, HTATIP2, HTATSF1, HTR7, HTRA1, HYCC2, ICAM2, ICAM5, ICE1, ICE2, ICOS, IDE, IDH3B, IDS, IFI27L2, IFNL2, IFT74, IGDCC4, IGF2BP1, IGF2BP2, IGFBP3, IGFL4, IGHMBP2, IGSF8, IKZF2, IL16, IL17RA, IL2RA, IL7R, IMMP2L, IMPG2, INCENP, ING1, ING4, INPP5A, INPP5E, INSL3, INSR, IP6K2, IPMK, IPO11, IPO7, IPPK, IQCJ-SCHIP1, IQGAP3, IQSEC1, IREB2, IRS1, ISCU, ISM1, ISOC2, IST1, ITGA2, ITGB5, ITM2C, ITPRID1, IVNS1ABP, JADE1, JADE2, JAZF1, JCAD, JMJD1C, JMJD6, JTB, JUND, KALRN, KANSL1, KANSL1L, KANSL3, KAT14, KAT6A, KAT6B, KCNB1, KCNE4, KCNG3, KCNIP3, KCNK1, KCNK9, KCNQ2, KCNT2, KCTD15, KCTD8, KDM2B, KDM3B, KDM5A, KDM6B, KDM8, KHDRBS3, KHK, KIAA1671, KIDINS220, KIF26A, KIF3C, KIFC3, KIRREL2, KLC1, KLF14, KLF2, KLHDC4, KLHL42, KLRD1, KLRK1, KMT2A, KMT2B, KMT2C, KMT5B, KPNA1, KPTN, KRT31, KRTDAP, LAMA5, LAMC3, LANCL1, LANCL2, LARP1B, LARP6, LBR, LDAH, LECT2, LEMD2, LEMD3, LGALS7B, LHFPL2, LHFPL3, LHFPL5, LHX3, LIAS, LIFR, LIMK1, LIN52, LIN7B, LINGO1, LIPM, LITAF, LLGL1, LMBR1, LOC400499, LONP1, LONRF2, LORICRIN, LPAR1, LPIN1, LPO, LPP, LRIG1, LRMDA, LRP1B, LRP3, LRRC14, LRRC24, LRRC37A3, LRRC40, LRRC58, LRRC59, LSM2, LSM8, LTBP1, LTBP4, LUC7L3, LY6H, LYVE1, LYZL1, MACROD1, MACROD2, MAD1L1, MAD2L2, MAFA, MAFK, MAGI2, MAGOH, MAGOHB, MALSU1, MAML3, MAP1LC3BP1, MAP3K10, MAP3K2, MAP3K21, MAP3K7, MAP4K2, MAP6, MAPK10, MAPK1IP1L, MAPKAPK3, MAPKAPK5, MARK2, MARK3, MARVELD2, MAU2, MAZ, MBNL1, MCF2L2, MCM6, MCRIP2, MCTP1, MDH1B, MECR, MED11, MED15, MED27, MED9, MEGF8, MELK, MEOX1, METTL16, METTL25, METTL8, MFN2, MFSD1, MGAM, MGAT4C, MGAT5B, MIA2, MIA3, MIB2, MIDEAS, MIDN, MIER2, MIF4GD, MIMS2, MIOS, MISP, MKI67, MKLN1, MLEC, MLLT1, MMP28, MMRN2, MOBP, MORF4L1, MOV10, MPG, MPP3, MPRIP, MPZ, MRNIP, MRPL2, MRPL34, MRPL4, MRPL41, MRPL49, MRPL55, MRPL9, MRPS26, MSH2, MSR1, MT4, MTCH2, MTDH, MTG2, MTHFSD, MTMR12, MTSS2, MTX2, MUL1, MXRA8, MYBL2, MYH10, MYH15, MYNN, MYO15B, MYO1D, MYO3A, MYO5A, N4BP1, NAA30, NAA40, NAALADL2, NADK2, NAF1, NALF2, NAT10, NAT2, NAV2, NCAN, NCBP2, NCK2, NCLN, NCOA2, NCOA6, NCOR2, NCS1, NDC80, NDUFA10, NDUFB6, NDUFS7, NDUFV2, NEB, NEBL, NECAB3, NECTIN3, NEK10, NEK7, NELFA, NFE2L2, NFIB, NFIC, NFIX, NFKB2, NFKBIA, NFS1, NFX1, NIN, NINL, NIPA1, NIPA2, NIPSNAP2, NKX2-5, NLE1, NLRP11, NMI, NOC4L, NOL10, NOL3, NOLC1, NOS1AP, NPAS1, NPAS3, NPEPPS, NPHP1, NPS, NPTN, NRARP, NRBP1, NRDC, NRG1, NRG3, NRTN, NSD1, NSD3, NSF, NSMAF, NSMCE2, NSMCE3, NSUN6, NTMT1, NTN4, NTSR1, NUBPL, NUDT18, NUDT19, NUDT5, NUFIP1, NUFIP2, NUP133, NUP153, NUP155, NUP160, NUP210L, NUP214, NUP42, NUP85, NXF1, OAT, OBSL1, OCIAD2, ODC1, OGFR, OR10H1, OR2K2, ORMDL3, OSBPL5, OSBPL6, OSBPL8, OSBPL9, OSGIN2, P3H2, P3H3, PABIR1, PABPC1, PACS1, PACSIN2, PAFAH1B1, PAK1IP1, PALS1, PAQR9, PARD3, PARD3B, PARD6B, PARP10, PARP11, PARP12, PCDH1, PCDH15, PCIF1, PCMTD1, PCNX2, PCOLCE2, PCSK4, PCSK6, PDCD6IP, PDCD7, PDE1A, PDE4D, PDE7A, PDE8A, PDHA1, PDHX, PDSS2, PECAM1, PEF1, PELP1, PEMT, PER1, PEX10, PFAS, PFN2, PGAM1, PGAM4, PGGT1B, PGS1, PHACTR3, PHF12, PHF2, PHF20L1, PHLDA3, PHLPP1, PHYHD1, PHYKPL, PIDD1, PIGG, PIGT, PIGU, PIM3, PINX1, PIP4K2A, PIP5KL1, PISD, PITHD1, PITPNA, PITRM1, PLAAT3, PLBD2, PLCB1, PLCH1, PLCL2, PLEC, PLIN3, PLOD2, PLS1, PLSCR3, PLSCR4, PLXNA4, PMS1, PNMA1, PNPLA2, PNPLA6, PNPLA8, POC5, POFUT3, POFUT4, POGK, POGZ, POM121, POP4, POU2F1, POU2F2, POU6F2, PPAN, PPDPF, PPHLN1, PPIF, PPIG, PPIL4, PPIL6, PPIP5K2, PPM1A, PPM1L, PPOX, PPP1CB, PPP1R16A, PPP1R16B, PPP1R35, PPP2R1A, PPP2R2B, PPP2R2D, PPP2R3B, PPP2R5E, PPP3CC, PPP3R1, PPP4R3A, PRAM1, PRC1, PRCC, PRDM2, PRELID2, PRELID3A, PRKAA2, PRKACG, PRKAG2, PRKCQ, PRKD1, PRKD3, PRKDC, PRKG1, PRKRIP1, PRMT1, PRMT2IP, PRMT3, PROSER1, PRPF19, PRPF31, PRPF6, PRPF8, PRPS1, PRR12, PRR7, PRRG4, PRRX2, PRSS16, PRSS23, PRXL2C, PSD3, PSG3, PSKH1, PSMA7, PSMB2, PSTK, PTDSS2, PTGES2, PTMA, PTOV1, PTP4A3, PTPN12, PTPN18, PTPN21, PTPN4, PTPRD, PTPRJ, PTPRO, PTPRT, PUM1, PURB, PVR, PWP1, PXDNL, PYGO2, QSER1, QSOX1, QTRT2, R3HCC1, RAB11FIP3, RAB11FIP5, RAB17, RAB24, RAB2A, RAB37, RAD18, RAD51B, RAE1, RAI14, RALGAPA1, RALGPS1, RANBP2, RANBP6, RAP1B, RAPGEF5, RASA1, RASA2, RASAL2, RASIP1, RBFOX1, RBL1, RBM15B, RBM17, RBM18, RBM19, RBM22, RBM42, RBPMS, RBPMS2, RCE1, RCN3, RCOR1, RDH12, RDX, RECQL4, RECQL5, RESF1, REV1, RFC1, RFFL, RFX3, RFX4, RGR, RGS7BP, RHOBTB3, RHPN2, RILPL1, RIMS4, RINL, RIPK2, RLF, RMDN3, RNASEH1, RND3, RNF103, RNF130, RNF138, RNF139, RNF141, RNF166, RNF181, RNF19A, RNF213, RNFT2, RNGTT, RNH1, RNPS1, ROCK2, ROMO1, RORA, RPH3A, RPL23, RPL24, RPL6, RPL8, RPLP1, RPP25, RPRML, RPS19, RPS2, RPS6KA1, RPS6KA5, RPS6KB2, RPS8, RPSA, RPTOR, RPUSD2, RRAGC, RRBP1, RRM1, RRP1, RRP15, RTF2, RTN4RL1, RXRA, SALL4, SAMD11, SAMD12, SAMD4A, SANBR, SAP130, SCAF11, SCAI, SCAND3, SCN7A, SCRT1, SCUBE2, SDE2, SDK2, SEC13, SEC14L5, SEC16B, SEC62, SECISBP2, SEL1L2, SELENOS, SEMA3A, SEMA3E, SENP3, SENP5, SENP8, SEPHS1, SEPTIN9, SERP1, SETD1B, SEZ6L2, SFMBT2, SFN, SFT2D3, SFXN4, SFXN5, SGCZ, SGTA, SH2D3C, SH3GLB2, SH3TC1, SHARPIN, SHB, SHC2, SHISA9, SHTN1, SIKE1, SINHCAF, SIVA1, SKIC2, SKIC8, SKIDA1, SKIL, SKOR1, SLC15A4, SLC20A1, SLC22A12, SLC22A24, SLC22A5, SLC22A9, SLC25A10, SLC25A16, SLC25A41, SLC25A51, SLC25A53, SLC26A11, SLC26A2, SLC27A4, SLC27A5, SLC2A3, SLC33A1, SLC35B1, SLC35E1, SLC35F4, SLC35F5, SLC39A10, SLC39A14, SLC40A1, SLC43A2, SLC52A3, SLC6A15, SLC71A2, SLC7A5, SLC9A8, SLC9B1, SLCO3A1, SLF2, SLIT3, SMARCA4, SMARCC1, SMARCD3, SMG1, SMG5, SMNDC1, SMO, SMOX, SMU1, SMURF2, SNAPC5, SNF8, SNRPC, SNX10, SNX18, SNX19, SNX24, SNX29, SORCS3, SOX12, SOX18, SOX6, SPACA9, SPAG1, SPAG16, SPAG9, SPATA16, SPATA31F3, SPC24, SPHK2, SPIDR, SPINK4, SPOCK1, SPRED1, SPRY2, SPTBN4, SPTLC1, SQSTM1, SRRM2, SRRM3, SRRT, SRSF5, SRSF7, SRSF9, SS18L1, SSBP4, SSNA1, SSU72, SSUH2, SSX2IP, ST18, ST3GAL3, ST8SIA1, STAM, STEAP2, STEAP3, STK16, STMN1, STMN3, STRN, STX18, SULT1C4, SUN3, SUN5, SUPV3L1, SVIL, SYCP3, SYNC, SYNDIG1, SYNJ2, SYNM, SYNRG, SYT1, TAC3, TAC4, TAF11, TAMALIN, TARS2, TAS1R2, TBC1D22A, TBC1D8, TBC1D9B, TBCA, TBCD, TBCK, TBL1XR1, TBL3, TBPL1, TBX20, TBX21, TCERG1, TCF12, TCF3, TCF4, TCOF1, TDRD9, TENM4, TENT4A, TERB1, TET1, TEX22, TEX261, TFCP2L1, TFR2, TG, TGFA, TGFB1, TGFBR2, TGFBRAP1, TGIF2, TGM3, TGS1, THAP7, THOC1, THSD4, THSD7A, THUMPD1, TICAM1, TIGAR, TIMD4, TIMM13, TIPE3, TJP1, TJP3, TK2, TLN2, TM7SF2, TMED2, TMEM106B, TMEM121, TMEM132B, TMEM145, TMEM147, TMEM156, TMEM163, TMEM178B, TMEM18, TMEM181, TMEM183A, TMEM203, TMEM219, TMEM225B, TMEM230, TMEM237, TMEM238, TMEM244, TMEM250, TMEM39A, TMEM64, TMEM67, TMEM95, TMEM9B, TMOD1, TNFRSF10D, TNKS, TNNT2, TNPO1, TNR, TNRC6A, TOGARAM1, TOMM6, TOR1B, TP53, TP53BP2, TP53I11, TP53INP2, TPM2, TPR, TRADD, TRAF7, TRAK1, TRAM1, TRAP1, TRAPPC10, TRAT1, TRIAP1, TRIM28, TRIM46, TRIM65, TRIM8, TRIP11, TRIP12, TRMT10C, TRMT2A, TRMT5, TRMT61A, TRMT61B, TRMT9B, TRPM1, TRPM3, TRPM4, TRPM8, TRPS1, TRPV4, TRUB1, TSGA10IP, TSHZ2, TSHZ3, TSLIG2, TSN, TSNARE1, TSSC4, TTC21B, TTI1, TTLL11, TTLL5, TUBB4B, TUBD1, TUBGCP6, TUG1, TULP3, TUSC1, TUT7, TWF1, TYMP, UBAC1, UBALD1, UBALD2, UBAP2, UBE2D2, UBE2D3, UBE2E1, UBE2I, UBE2L5, UBE3A, UBL7, UBQLN1, UBR3, UBR4, UBTD1, UBXN2A, UCK1, UCK2, UGCG, UHRF2, UIMC1, ULBP3, ULK2, UNC50, UNK, UNKL, UPF2, UQCC4, URI1, USF2, USH1G, USO1, USP14, USP20, USP22, USP3, USP36, USP39, USP42, USP47, USP8, UTP18, UTP4, VAMP3, VCP, VCPKMT, VEPH1, VIM, VMA21, VPS13A, VPS13D, VPS37A, VPS37D, VPS9D1, VRK2, VSIG10, VSTM2L, WAC, WAPL, WARS1, WDHD1, WDR18, WDR24, WDR31, WDR4, WDR41, WDR75, WDR81, WDR91, WHR1, WIPI2, WIZ, WNK1, WNT8B, WRN, WTIP, WWOX, XAB2, XDH, XIRP2, XKR4, XPC, XPNPEP3, XPO1, XPO4, XPOT, XRN1, YPEL5, YTHDC2, YWHAE, ZBTB24, ZBTB35, ZBTB38, ZBTB8A, ZC3H13, ZC3H15, ZC3H18, ZC3H3, ZCCHC7, ZDHHC17, ZDHHC18, ZFAND2A, ZFAND5, ZFAT, ZFHX3, ZFP36L1, ZFP36L2, ZFP64, ZFP90, ZGRF1, ZIM3, ZMIZ2, ZMYND11, ZMYND8, ZNF12, ZNF133, ZNF140, ZNF177, ZNF180, ZNF181, ZNF200, ZNF217, ZNF23, ZNF230, ZNF248, ZNF26, ZNF263, ZNF266, ZNF285, ZNF287, ZNF319, ZNF324B, ZNF362, ZNF367, ZNF385B, ZNF385D, ZNF414, ZNF43, ZNF438, ZNF454, ZNF460, ZNF48, ZNF483, ZNF510, ZNF518A, ZNF532, ZNF536, ZNF551, ZNF554, ZNF564, ZNF571, ZNF576, ZNF581, ZNF614, ZNF628, ZNF639, ZNF652, ZNF653, ZNF655, ZNF665, ZNF687, ZNF7, ZNF723, ZNF730, ZNF778, ZNF789, ZNF79, ZNF792, ZNF805, ZNF829, ZNF83, ZNF839, ZNF843, ZNF875, ZNF883, ZSWIM8, ZZEF1
